Paper: PMC4233650
Gene lists read by software from the paper's tables and supplementary files (Rummagene). Names were converted to human gene symbols, whatever the organism studied; row order is not kept.

Column: v1.xml-Table_1-Gene
Genes (8): CHD4, CHD6, CHD5, CHD2, CHD8, CHD1, CHD3, CHD7
